Gene lists read by software from the paper's tables and supplementary files (Rummagene). Names were converted to human gene symbols, whatever the organism studied; row order is not kept.

Genes (1400): AARS1, AARS2, AATF, ABCF2, ABL1, ACAA1, ACADSB, ACAP2, ACP1, ACSS1, ACTN1, ACTN4, ACTR2, ACTR5, ADAMTS10, ADAMTSL4, ADARB1, ADD1, ADPGK, AFG3L2, AGBL5, AGFG2, AGGF1, AGPAT2, AHCYL1, AHNAK, AIG1, AK1, AKAP1, AKAP8, AKIRIN2, AKR1A1, AKT2, ALDH4A1, ALKBH1, AMFR, ANGEL2, ANGPTL2, ANKH, ANKMY2, ANKRD27, ANKRD29, ANKRD40, ANKS1A, ANKZF1, ANO10, AP2A2, AP2B1, AP2M1, AP3D1, AP3M1, APAF1, APBA3, APEX1, APH1A, APMAP, APOL1, ARF3, ARFGAP2, ARFIP2, ARFRP1, ARHGAP12, ARHGAP23, ARHGAP44, ARHGEF10, ARHGEF10L, ARHGEF11, ARHGEF17, ARHGEF18, ARID1B, ARID4A, ARL1, ARLN, ASAP3, ASB13, ASPH, ASXL1, ATF7, ATF7IP, ATG101, ATG13, ATG16L1, ATG16L2, ATG9A, ATOH8, ATP11B, ATP13A2, ATP13A3, ATP1B2, ATP2A2, ATP5F1C, ATP5MC3, ATP6V0B, ATP6V1E1, ATR, ATRN, ATXN1L, ATXN7, ATXN7L3, ATXN7L3B, AXIN2, B4GALT2, B4GALT5, BACE1, BAHD1, BAIAP2, BANP, BAZ1A, BAZ2A, BBS1, BBX, BCAM, BCAP29, BCKDK, BCL2, BCL2L2, BCL6, BDP1, BICRAL, BIN3, BLOC1S4, BLVRA, BNIP3L, BOC, BOD1, BOD1L1, BSDC1, BTBD10, BTF3, BTN2A1, BUB3, C14orf119, C18orf21, C19orf12, C1QA, C1R, C1S, C1orf198, C2orf68, CACFD1, CACNB3, CACTIN, CACYBP, CAD, CALCOCO1, CALM3, CALU, CANT1, CAPN1, CAPZB, CARHSP1, CARS1, CASKIN2, CASP3, CAVIN1, CBFA2T2, CBL, CBX1, CBX6, CC2D1A, CCAR2, CCDC12, CCDC14, CCDC159, CCDC6, CCDC71, CCDC8, CCDC88A, CCNH, CCNY, CCT6A, CCT7, CD163, CD164, CDC123, CDC42BPB, CDC50A, CDK13, CDK9, CDKN1B, CEP120, CEP20, CEP85L, CEPT1, CERS6, CETN3, CFAP36, CFDP1, CHD2, CHD6, CHMP2B, CHMP6, CHP1, CHPF, CHPF2, CIPC, CIRBP, CIRSR, CISD3, CIZ1, CLASP1, CLASP2, CLCN6, CLIC4, CLIP1, CLK1, CLTA, CLTB, CLUH, CNOT1, CNOT12, CNOT3, CNOT7, CNPPD1, CNRIP1, COA8, COASY, COL1A2, COL3A1, COL5A2, COLGALT1, COMMD7, COPE, COPS2, COPS7B, COPZ1, COQ7, COQ8B, COX6C, COX7A2L, CPED1, CPSF4, CPT1A, CREB1, CREB3L2, CREBZF, CRIP1, CRKL, CRYZL1, CSDE1, CSF1R, CSPG4, CSRNP1, CTDSP1, CTH, CTNNA1, CTNND1, CTR9, CTTN, CUEDC1, CUEDC2, CUL2, CUL3, CUL5, CUL9, CWC22, CWC27, CXXC1, CYB561, CYP27B1, CYP39A1, DAB2, DAD1, DAZAP1, DBNL, DCAF10, DCAF12, DCBLD2, DCPS, DCUN1D2, DDIT4, DDOST, DDRGK1, DDX1, DDX17, DDX19A, DDX21, DDX23, DDX41, DDX42, DDX47, DEGS1, DENND2B, DERL1, DGCR6L, DGKD, DGLUCY, DHDDS, DHTKD1, DHX38, DHX57, DIABLO, DICER1, DIP2C, DIS3L, DIS3L2, DIXDC1, DNAJB6, DNAJC11, DNAJC30, DNAJC5, DNAL4, DNM1L, DNM2, DNMT3A, DOCK1, DOCK10, DPCD, DPP9, DPY19L1, DPY19L3, DST, DTX3, DUS1L, DUSP12, DUSP16, DVL2, DYNC1H1, DYNC1LI2, DYNC2H1, EAPP, ECE1, ECHDC1, ECHS1, ECPAS, EEF1D, EEF2, EFEMP2, EFHD1, EFNA1, EGFR, EGLN2, EHBP1, EHD1, EHD2, EIF2AK1, EIF2B1, EIF2B5, EIF3G, EIF4EBP2, EIF5A, EIF5B, ELAVL1, ELOA, EMP1, ENSA, EP400, EPAS1, EPHB4, EPM2AIP1, ERMARD, ERN1, ESS2, ETFA, EXD2, EXOC1, EXOC4, EXOSC8, EXTL3, EZH1, FAM120A, FAM120AOS, FAM161B, FAM168A, FAM174A, FAM20B, FAM219A, FAM8A1, FARSB, FAXDC2, FBN1, FBXL5, FBXO21, FBXO31, FBXO42, FCHSD1, FECH, FEM1B, FEZ2, FGD6, FGF2, FGFR1OP2, FIG4, FKBP10, FKBP5, FKBP8, FLII, FLOT2, FLYWCH2, FMNL2, FNBP4, FNIP1, FOS, FOSB, FOXJ2, FOXP4, FOXRED2, FRS2, FTH1, FTO, FUS, FYN, FZD3, G6PC3, GAB2, GALM, GAPDH, GARS1, GART, GATA6, GATAD2B, GATD1, GATM, GBA2, GBE1, GBF1, GBP2, GDE1, GFER, GFUS, GGA2, GIGYF2, GIPC1, GIT1, GJA4, GLB1, GLG1, GLI3, GLIPR2, GLIS2, GLO1, GLRX3, GLT8D1, GMPPA, GMPR, GNE, GNG7, GNL3, GNPNAT1, GNS, GOLGA3, GOLGA5, GOLGA7, GOLGB1, GOLIM4, GOPC, GOSR2, GOT2, GPATCH4, GPATCH8, GPC1, GPN2, GPR107, GPS2, GRHPR, GRINA, GRK6, GSPT1, GSTP1, GTF2A2, GTF2F1, GTF2F2, GTF3C1, GTF3C2, GTF3C5, GUCD1, GYPC, GYS1, H2AZ2, HACD3, HADHA, HAX1, HBP1, HDAC3, HDAC4, HDGFL2, HDLBP, HECTD1, HECTD3, HEG1, HELQ, HERC1, HERC5, HEXB, HGS, HIF1AN, HINT1, HINT3, HIPK1, HLTF, HMG20A, HMG20B, HMGN4, HMGXB4, HNRNPA2B1, HNRNPA3, HNRNPD, HNRNPF, HNRNPH1, HNRNPH3, HNRNPK, HNRNPL, HNRNPM, HOOK2, HOXC4, HPS4, HSBP1, HSP90AA1, HSP90AB1, HSP90B1, HSPA9, HSPD1, HSPH1, HTT, HUS1, HYOU1, IDI1, IFT27, IFT52, IFT54, IK, IKZF5, ILF3, ILK, IMP4, INAFM1, INO80, INTS10, INTS15, INTS3, IPO9, IREB2, IRF2BP1, IRS2, ISG20, ISLR, IST1, ITPRIP, JADE2, JAK1, JAM2, JMJD4, JMJD8, JOSD1, JRK, KANK2, KAT14, KAT2B, KAT6A, KATNB1, KBTBD2, KCTD17, KCTD2, KCTD3, KCTD7, KDM3B, KDM5B, KHSRP, KIAA1191, KIAA2013, KIF13A, KIF1B, KIF5B, KIFBP, KLC1, KLF15, KLF6, KLHDC10, KLHL3, KLHL42, KMT2D, KPNA1, LANCL1, LAPTM4A, LASP1, LBR, LDB1, LEMD2, LENG8, LHFPL2, LIMK2, LMAN1, LMBR1, LMNA, LMO2, LONRF2, LPP, LRP1, LRP10, LRP3, LRP5, LRRC58, LRRC8A, LRRK1, LRSAM1, LTBP3, LUC7L, LYVE1, LZTR1, LZTS2, LZTS3, MACROD1, MADD, MAGEF1, MAN1A2, MAN2A2, MANSC1, MAP2K4, MAP2K7, MAP3K14, MAP3K3, MAP7D1, MAPK1, MAPK8IP3, MAPKAP1, MAPKAPK2, MAPKBP1, MARCHF8, MARCKS, MARK2, MARK3, MAT2A, MAVS, MBD1, MBD2, MBD4, MCCC1, MCCC2, MCL1, MCM3, MCM7, MDFIC, MDN1, ME2, MED21, MED22, METTL16, METTL17, METTL22, METTL3, MFN2, MGAT4B, MIER1, MINDY4, MIOS, MKNK2, MLEC, MLLT6, MLYCD, MMRN2, MNT, MOAP1, MOB2, MOB3B, MOB3C, MON1B, MORC2, MPDU1, MPHOSPH10, MPRIP, MRGPRF, MRPL12, MRPL14, MRPL30, MRPL37, MRPL38, MRPL4, MRPS25, MRPS27, MRPS34, MSANTD4, MSI2, MSRB2, MSRB3, MTA2, MTA3, MTAP, MTCL2, MTHFD2, MTMR11, MTSS1, MTURN, MTX3, MUS81, MYBBP1A, MYH9, MYL12A, MYL12B, MYLIP, MYRF, MZF1, N4BP1, N4BP2L2, NAA16, NAB2, NAGK, NANS, NAP1L4, NASP, NBR1, NCKAP5L, NCOA1, NCOA3, NDUFB7, NDUFC2, NDUFS2, NDUFS4, NDUFS7, NDUFS8, NEK7, NELFB, NENF, NEO1, NES, NEURL4, NF1, NFAT5, NFATC3, NFE2L1, NFIB, NFIC, NFKBIA, NFRKB, NFU1, NFYB, NHERF1, NHLRC2, NHLRC3, NHSL3, NIBAN2, NISCH, NLGN2, NOC2L, NOL8, NOLC1, NOP16, NOTCH3, NPM1, NR3C1, NR4A1, NR4A2, NR5A1, NRF1, NRP2, NSD1, NSD3, NSL1, NSMCE1, NSRP1, NUBP2, NUCLEOLIN, NUDC, NUDT21, NUFIP2, NUMA1, NUMB, NUP153, NUP205, NUP54, NUP88, NUP93, NUP98, NXF1, OGA, OGDH, OSTM1, OXR1, OXSR1, P3H2, P3H4, PABPC4, PACS1, PAN3, PAPLN, PAQR8, PARL, PARP1, PARP6, PARVA, PATZ1, PAWR, PAXBP1, PBRM1, PBX3, PBXIP1, PCBP4, PCCA, PCED1A, PCGF5, PCIF1, PCNP, PCNX3, PDCD6IP, PDIA3, PDLIM1, PDLIM2, PDLIM7, PELI3, PELO, PELP1, PEMT, PER1, PER3, PEX14, PEX19, PGD, PHB1, PHC2, PHF20, PHLDB3, PHRF1, PI4K2A, PI4KA, PI4KB, PIGH, PIK3R2, PINK1, PINX1, PIP4K2B, PIP5K1C, PITPNM2, PKD1, PKD2, PKN2, PLAT, PLCB3, PLCD1, PLCG1, PLEKHG3, PLEKHM2, PLK2, PLOD1, PLXND1, PML, PMP22, PMPCA, PMVK, PNISR, PNRC1, POGK, POLDIP2, POLDIP3, POLR2B, POLR3D, POLR3E, POLR3H, POMGNT1, PPHLN1, PPIG, PPIH, PPIL2, PPM1A, PPM1G, PPME1, PPP1R12B, PPP1R14A, PPP1R37, PPP1R3E, PPP2R5A, PPP3CA, PPP3CC, PPP3R1, PPP4R1, PPP4R2, PPP4R3A, PPP6R1, PRCC, PRCP, PRDM2, PRDX3, PRDX6, PREP, PREPL, PRKCSH, PRNP, PROSER1, PRPF3, PRPF6, PRPF8, PRRC1, PSIP1, PSMA3, PSMA4, PSMA7, PSMB1, PSMB3, PSMB4, PSMB6, PSMB7, PSMD3, PSMD9, PSMG2, PSPC1, PTAR1, PTBP1, PTGES3, PTK2, PTK7, PTOV1, PTPN18, PTPN21, PTPRA, PTPRF, PTPRG, PTPRS, PUM1, PUM2, PXDN, QARS1, QRSL1, R3HDM2, RAB11FIP3, RAB11FIP5, RAB1B, RAB21, RAB22A, RAB2B, RAB35, RAB3IL1, RAB4A, RAB4B, RAB5C, RABEPK, RABGGTB, RAD21, RAD23B, RAI1, RAI14, RALGAPA2, RAMP2, RANGAP1, RAPGEF1, RARG, RARS2, RASL12, RAVER1, RB1CC1, RBFOX2, RBM18, RBM25, RBM26, RBM33, RBM5, RBMS1, RC3H2, RCC1, RCOR1, REPIN1, RER1, RERE, REST, RETREG2, REV3L, RFNG, RFXANK, RGP1, RHBDF1, RHOA, RHOQ, RHOT2, RIOK2, RIOK3, RLF, RMC1, RNASEH2C, RNF114, RNF13, RNF139, RNF181, RNF215, RNF220, RNF26, RNPC3, RPAP1, RPL13A, RPL15, RPL22, RPL24, RPL27A, RPL32, RPLP2, RPN1, RPN2, RPS12, RPS16, RPS17, RPS21, RPS25, RPS5, RPS6KA2, RPSA, RRAS, RREB1, RRP1B, RRP36, RSF1, RTCB, RUFY2, RXRA, RYBP, S100PBP, SAFB2, SAMD8, SAP18, SARAF, SARM1, SARNP, SART1, SART3, SBNO2, SCAF1, SCAF11, SCAMP2, SCAMP4, SCRIB, SCYL3, SDAD1, SEC22C, SEC23A, SEC23B, SEC23IP, SEC61A1, SEC62, SEC63, SECISBP2L, SEH1L, SEL1L, SELENOF, SELENOH, SELENOI, SELENOP, SELENOT, SEMA3C, SENP2, SENP5, SEPHS1, SEPTIN10, SEPTIN4, SERBP1, SERGEF, SERINC1, SERP1, SERPING1, SERPINH1, SETD1B, SETD5, SF1, SF3A1, SF3B1, SF3B2, SF3B3, SFT2D1, SGMS1, SGPL1, SGTA, SH2B1, SH3GL1, SH3PXD2A, SHARPIN, SHC1, SHPK, SIK3, SIRT3, SIX5, SKA2, SLC25A22, SLC25A24, SLC25A32, SLC25A36, SLC25A42, SLC25A44, SLC29A3, SLC2A1, SLC35B2, SLC35E2B, SLC35H1, SLC39A1, SLC39A3, SLC4A2, SLC71A1, SLC7A6, SLC7A8, SLC8B1, SLC9D1, SLK, SMARCA4, SMARCAD1, SMARCD3, SMG7, SMO, SMOX, SMPD1, SMURF1, SNAPC2, SNAPIN, SND1, SNF8, SNN, SNRNP200, SNRNP40, SNRPA, SNTB2, SNX33, SNX9, SOCS3, SORBS3, SOS2, SP100, SP2, SPACA6, SPARC, SPATS2L, SPCS3, SPECC1L, SPEG, SPEN, SPINDOC, SPIRE1, SPNS1, SPPL2B, SPPL3, SPRY1, SREBF2, SRP14, SRP68, SRPRA, SRRM2, SRRT, SRSF10, SRSF3, SRSF4, SRSF5, SRSF6, SRSF9, SS18, SSBP2, SSNA1, SSR1, SSU72, ST3GAL3, STAB1, STAG1, STAM, STARD3, STARD3NL, STARD7, STAT3, STAU1, STING1, STK11, STK3, STK36, STK38, STK38L, STK40, STRADA, STT3A, STX16, STXBP3, SUDS3, SUFU, SUMO3, SUN1, SUPT16H, SUPT20H, SUPT6H, SURF2, SURF4, SUSD6, SZT2, TAB2, TACC1, TADA3, TAF11, TAOK2, TATDN2, TBC1D10A, TBC1D10B, TBC1D13, TBC1D15, TBC1D22B, TBC1D5, TBL1XR1, TCERG1, TCF3, TCIRG1, TCTA, TEAD3, TEF, TERF2IP, TESK2, TEX261, TFCP2, TFG, THAP6, THRA, TICAM1, TIMM10B, TIMM17A, TJAP1, TKT, TLE5, TLN1, TM9SF3, TM9SF4, TMED2, TMED4, TMED5, TMED7, TMEM106C, TMEM127, TMEM131, TMEM150A, TMEM167B, TMEM170A, TMEM214, TMEM222, TMEM268, TMEM43, TMEM64, TMEM94, TMF1, TNFRSF14, TNFSF12, TNIP1, TNIP2, TNRC18, TNRC6A, TNS1, TNS2, TOB2, TOMM20, TOMM5, TOMM70, TOP2B, TOR1A, TOR1AIP1, TOX4, TPCN1, TPD52L2, TPM3, TPP1, TPR, TPT1, TRA2A, TRA2B, TRIM21, TRIM25, TRIM28, TRIM3, TRIM5, TRIM52, TRIP12, TRIP4, TRMT2A, TRRAP, TSC22D1, TSC22D4, TSPAN14, TSPOAP1, TSPYL1, TTC23, TTC7B, TTL, TTYH3, TUBGCP3, TUBGCP6, TXNDC11, TXNIP, TXNL1, TYK2, TYRO3, U2AF2, U2SURP, UBA6, UBAC2, UBAP1, UBE2H, UBE2K, UBE2O, UBE2R2, UBE2Z, UBE3C, UBR2, UBR3, UBR7, UBXN4, UGCG, ULK1, UNC119B, UNK, UNKL, UQCC6, UQCRC2, URGCP, URI1, USP1, USP16, USP19, USP20, USP40, USP5, USP8, UTP20, UVRAG, VAMP2, VAPA, VASH1, VPS13B, VPS13C, VPS35L, VPS36, VPS39, VWA1, VWF, WASHC4, WDFY1, WDR26, WDR33, WDR43, WDR47, WDR48, WDR5, WDR6, WHAMM, WIPF1, WIZ, WNK1, WSB2, XPO5, XPO6, YAF2, YIF1A, YIF1B, YIPF5, YME1L1, YPEL2, YTHDF1, YWHAB, YWHAH, ZACN, ZBTB20, ZBTB4, ZBTB46, ZC3H11A, ZC3H4, ZC3H7B, ZCCHC2, ZCCHC3, ZCCHC9, ZDHHC18, ZDHHC5, ZDHHC6, ZDHHC8, ZER1, ZFAND1, ZFC3H1, ZFP90, ZFPM2, ZFTA, ZFYVE21, ZHX3, ZKSCAN8, ZMIZ1, ZNF106, ZNF140, ZNF146, ZNF205, ZNF207, ZNF212, ZNF219, ZNF224, ZNF24, ZNF263, ZNF3, ZNF316, ZNF335, ZNF358, ZNF362, ZNF395, ZNF444, ZNF507, ZNF512, ZNF512B, ZNF580, ZNF581, ZNF598, ZNF638, ZNF687, ZNF746, ZNF766, ZNF770, ZNF776, ZNF777, ZNF784, ZNF791, ZNF865, ZSWIM8, ZYX, ZZEF1
Column: 41467_2020_20087_MOESM11_ESM.xlsx-Supplementary_Data_8B-MohammadiVg_OVARY
Caption: S-LDSC. We determined that the non-coding annotations retained the bulk of the overall signals (**8**)  Supplementary Dataset 8

Genes (1401): ABCF2, ABHD2, ABL1, ABL2, ABT1, ACAA1, ACAD8, ACADL, ACADVL, ACBD3, ACD, ACIN1, ACOT13, ACP1, ACSS1, ACTB, ACTN4, ACTR3, ACVR1B, ADAP1, ADCY3, ADCY6, ADD1, ADIPOR2, ADORA1, ADPGK, AEN, AGFG2, AKAP8, AKIRIN2, AKNA, AKT1S1, ALKAL2, ALKBH5, ANKFY1, ANKRD17, ANKRD23, ANKRD37, ANKS3, ANKZF1, ANO8, ANXA4, ANXA7, AP1B1, AP1G2, AP1M2, AP2B1, AP2S1, AP3D1, APEH, APEX1, APLP2, APMAP, APPL2, ARCN1, ARFGAP1, ARFGAP2, ARFGAP3, ARFGEF2, ARFIP2, ARHGAP1, ARHGAP12, ARHGDIB, ARHGEF10L, ARHGEF18, ARHGEF40, ARHGEF7, ARL1, ARL2, ARL3, ARL6IP1, ARMH3, ARNT, ARPC1B, ARPC5, ARRDC2, ASAP3, ASB6, ASCC2, ASS1, ATF3, ATF7, ATG101, ATG13, ATG9A, ATOSA, ATP13A2, ATP2A2, ATP5F1C, ATP5MC3, ATP5PD, ATP5PO, ATP6V0B, ATP8B1, AUH, AUP1, AZGP1, AZIN1, B2M, B3GAT2, B4GALT2, BABAM1, BACC1, BACE1, BAD, BAG3, BAIAP2L1, BAZ2A, BAZ2B, BBS1, BBS4, BCKDK, BCL2L2, BCL7A, BCS1L, BIRC6, BMP1, BNIP2, BRD1, BRD3, BRD4, BRF1, BRMS1, BSDC1, BSG, BTAF1, BTBD1, BTF3, C11orf24, C14orf119, C19orf53, C1QBP, C1QC, C1S, C1orf198, C1orf52, C2CD5, CAB39, CACFD1, CACYBP, CADM1, CALCOCO1, CALM1, CALM3, CALU, CAMLG, CAMSAP3, CANX, CAPN1, CAPN10, CAPN2, CAPNS1, CBX1, CBY1, CCAR1, CCAR2, CCDC124, CCDC152, CCDC159, CCDC47, CCDC85C, CCDC86, CCDC93, CCDC9B, CCNI, CCPG1, CCS, CCT2, CCT6A, CCT7, CD164, CD34, CD81, CDC123, CDC34, CDC42BPB, CDC42SE1, CDCA7L, CDH1, CDK9, CDKN1A, CDV3, CEBPA, CEBPG, CEBPZOS, CEMIP2, CERS2, CERS5, CGGBP1, CGN, CHD2, CHD3, CHD6, CHKB, CHMP1A, CHMP1B, CHMP7, CHPF, CHRD, CIITA, CINP, CIRBP, CISD3, CISH, CITED2, CIZ1, CLCC1, CLCN6, CLDN12, CLEC11A, CLK1, CLPTM1L, CLTA, CLTB, CLUH, CMPK1, CNN2, CNOT12, CNOT8, CNP, COA5, COBLL1, COG3, COG4, COG6, COL1A2, COL3A1, COL6A3, COMMD1, COMMD7, COPA, COPE, COPG1, COPS7A, COPZ1, COQ4, CORO1C, COX4I1, COX6C, CPD, CPNE3, CPSF4, CPSF7, CPT2, CRB3, CREBZF, CRK, CRMP1, CROCC, CSF1R, CSNK1D, CSNK1G2, CSNK2A2, CSRNP2, CTBP2, CTDNEP1, CTDP1, CTDSP1, CTNNA1, CTNND1, CTTN, CUEDC1, CUL4A, CWC22, CX3CL1, CXCL2, CXCR5, CXXC1, CYB5B, CYBC1, CYSTM1, DAD1, DAG1, DALRD3, DAZAP1, DAZAP2, DBN1, DCAF10, DCAF11, DCAF5, DCAF8, DCN, DCTN4, DCTN5, DDIT3, DDOST, DDX17, DDX18, DDX21, DDX23, DDX47, DDX5, DEF6, DEGS1, DENND11, DENND2B, DENND4A, DENND5A, DEPP1, DERL1, DGCR8, DGKA, DGKZ, DGLUCY, DHRS3, DHTKD1, DHX37, DHX38, DIAPH1, DIS3, DLD, DLGAP4, DLST, DMAP1, DMWD, DNAJB1, DNAJB9, DNAJC11, DNAJC12, DNAJC5, DNM2, DOCK6, DOK4, DOT1L, DPH7, DPM2, DPP9, DST, DSTN, DTD1, DTNA, DUS1L, DUSP1, DUSP3, DUSP8, DVL2, DYM, DYNC1H1, DYNC2I2, DYRK1A, EBNA1BP2, ECE1, ECH1, ECHDC2, ECSIT, EEF1D, EEF2, EEIG1, EFHD2, EGR1, EHD2, EIF2AK1, EIF2B4, EIF3D, EIF3G, EIF4A1, EIF4G1, EIF5, EIF5A, EIF5B, ELAC2, ELF1, ELN, ELOA, EMC10, EMC3, EMP1, ENG, ENSA, EP300, EP400, EPAS1, EPB41L4A, EPB41L5, EPHX1, ERBB2, ERBIN, ERC1, ERICH5, ERMARD, ERP29, ERRFI1, ESRP1, ESYT1, ETF1, ETS1, EWSR1, EXD2, EXOC1, FAM110C, FAM111A, FAM120A, FAM120AOS, FAM168A, FAM174B, FAM219A, FAM234A, FARSA, FARSB, FASTK, FBLN1, FBP1, FBXO21, FBXO31, FBXO7, FBXW5, FDFT1, FGFR3, FGFR4, FHIP2A, FKBP15, FKBP1A, FLII, FLOT2, FNDC3A, FOS, FOXA2, FOXJ3, FOXP4, FRMD8, FTO, FUS, FYTTD1, G3BP1, G6PC3, GALNT12, GALNT2, GALT, GANAB, GART, GATA6, GATAD2A, GATM, GCA, GCN1, GDE1, GEMIN4, GFER, GFI1, GGA1, GGA2, GGA3, GGCT, GHITM, GID8, GIPC1, GIT1, GIT2, GLB1, GLRX3, GLS2, GLYR1, GMEB2, GMNN, GNA11, GNAS, GNPAT, GNPNAT1, GNS, GOLGA2, GOLGA3, GOLGB1, GORASP2, GPAA1, GPAT4, GPBP1L1, GPI, GPN1, GPS1, GPS2, GPT2, GRB7, GRN, GRWD1, GSTO1, GSTP1, GTF2F1, GTF3C5, GTPBP4, GUK1, GYS1, H1-0, H2AJ, H3-3B, HADH, HADHA, HBP1, HBS1L, HCFC1R1, HDAC3, HDLBP, HEBP1, HECTD1, HECTD3, HERC1, HGS, HID1, HIPK1, HM13, HMG20B, HNF4A, HNRNPA1, HNRNPA2B1, HNRNPA3, HNRNPAB, HNRNPD, HNRNPDL, HNRNPF, HNRNPH1, HNRNPH3, HNRNPK, HNRNPL, HNRNPM, HNRNPUL1, HOOK1, HPS4, HSP90AA1, HSP90AB1, HSP90B1, HSPA5, HSPA8, HSPA9, HSPD1, HSPH1, HTT, HYAL2, HYOU1, HYPK, IARS1, IARS2, IDI1, IFFO2, IFNAR1, IFRD2, IGF2R, IGFBP4, IGFBP7, IL22RA1, ILF3, ILK, IMP3, IMP4, INF2, INPP5K, INPPL1, INTS3, IP6K1, IPO5, IPO7, IPO9, IQSEC1, IRF1, IRF2BP1, IRF2BP2, ISOC2, IST1, ISYNA1, ITGA6, ITPK1, ITPRID2, ITPRIPL2, IZUMO4, JAGN1, JMJD4, JMJD8, JOSD1, JUND, KARS1, KAT2B, KATNB1, KATNIP, KCTD10, KCTD2, KCTD3, KDELR1, KDM2A, KEAP1, KHSRP, KIAA0319L, KIAA0930, KIAA1191, KIAA2013, KIF13B, KIF1C, KLC2, KLF11, KLHL21, KMT2B, KMT2D, KMT5A, KPNA1, KRIT1, KTN1, LAD1, LAMB2, LAMTOR4, LAMTOR5, LANCL1, LAPTM5, LARGE2, LASP1, LCP1, LDLRAD2, LDLRAP1, LEMD2, LETMD1, LGR4, LHFPL2, LIFR, LIMD1, LITAF, LMAN1, LMAN2, LMTK2, LNX2, LONP2, LRATD2, LRCH4, LRP3, LRP6, LRRC41, LRRC59, LRRC8A, LRRFIP2, LSM14A, LSR, LTO1, LUC7L2, LZTR1, LZTS2, MACF1, MACROH2A1, MAF1, MAFK, MAGOHB, MAMDC4, MAML1, MAN2A2, MAP1LC3B, MAP2K2, MAP3K5, MAPK14, MAPKAP1, MAPKAPK2, MAPKAPK3, MAPRE1, MARCHF8, MARCKS, MARK3, MAT2A, MBD1, MBD4, MBNL1, MCL1, MCM3, MCRS1, MDH2, MDM2, ME2, MEAF6, MED11, MED22, MED24, MEIS1, MEN1, MESD, METAP1, METAP2, METTL17, MFF, MFN2, MFSD6, MGAT1, MGAT5, MIB1, MIB2, MICAL1, MICU1, MIIP, MIMS2, MINK1, MIOS, MKNK2, MLEC, MLLT1, MLLT6, MLXIP, MMADHC, MMP15, MMP2, MMS19, MOB1A, MOV10, MPC1, MPC2, MPDU1, MPHOSPH10, MPHOSPH8, MPI, MROH1, MRPL10, MRPL32, MRPL35, MRPL37, MRPL51, MRPL52, MRPL9, MRPS14, MRPS16, MRPS27, MRPS35, MSMO1, MTA1, MTCH1, MTERF2, MTHFD2, MTIF3, MTMR4, MUL1, MXI1, MYBBP1A, MYC, MYH14, MYH9, MYL12A, MYO1D, MYO9B, MYRF, MYZAP, N4BP2L2, NAA38, NAA50, NAA60, NACA, NADK, NADSYN1, NAGK, NANS, NARS1, NAT9, NBR1, NCBP3, NCOA4, NDFIP1, NDRG1, NDRG2, NDST2, NDUFA7, NDUFB10, NDUFB7, NDUFC2, NDUFS1, NDUFS2, NDUFS7, NDUFV2, NEIL2, NELFA, NENF, NFATC3, NFE2L1, NFIC, NFKBIA, NFKBIZ, NGDN, NGRN, NHERF1, NHSL3, NIBAN1, NIBAN2, NID1, NIPA2, NKTR, NME3, NOL11, NOP16, NOP58, NR4A1, NRCAM, NRDC, NSD1, NSFL1C, NSMCE1, NUBP2, NUCB1, NUCKS1, NUCLEOLIN, NUDT16, NUFIP2, NUMA1, NUMB, NUP205, NUP98, ODC1, OGDH, OSBPL2, OXSR1, P4HB, PABPC4, PABPN1, PACS1, PACS2, PAFAH1B1, PAFAH1B2, PAICS, PAIP2B, PAM, PAN2, PAPOLA, PARP12, PARVA, PATZ1, PBX1, PBXIP1, PCED1A, PCNP, PCNX3, PDCD6IP, PDGFRA, PDIA3, PDIA6, PDLIM7, PEBP1, PELP1, PER1, PER3, PEX16, PEX19, PFKM, PFN1, PGAM5, PGAP4, PGD, PGM3, PHC2, PHF10, PHF2, PHF5A, PHIP, PHLDA3, PI4KB, PICALM, PIGT, PIK3R2, PIP5K1C, PITHD1, PITPNA, PKN1, PLBD1, PLEKHG3, PLEKHM2, PLOD1, PMM2, PMPCA, PMPCB, PMVK, PNLIP, PNN, PNP, PNPLA6, POGZ, POLDIP2, POLDIP3, POLRMT, POMT1, PON2, PPIA, PPIF, PPM1F, PPME1, PPP1R15B, PPP1R37, PPP1R7, PPP2CA, PPP2R1A, PPP4R3A, PPP6R2, PRCP, PRDX3, PRDX5, PRDX6, PREP, PRKCSH, PRPF19, PRPF31, PRPF40B, PRPF8, PRR4, PRR5, PRRC1, PRSS16, PSEN1, PSIP1, PSMA3, PSMA4, PSMA6, PSMB1, PSMB10, PSMB4, PSMB6, PSMC4, PSMC5, PSMD2, PSMD3, PSMD4, PSMD8, PSMD9, PSME2, PSMF1, PTAR1, PTBP1, PTGES2, PTGFRN, PTK2B, PTK7, PTMA, PTOV1, PTPN18, PTPRK, PTPRS, PTTG1IP, PUM1, PUM3, PWWP2B, PXMP2, QARS1, QPCTL, QSOX2, R3HDM2, R3HDM4, RAB10, RAB11B, RAB11FIP3, RAB11FIP5, RAB1A, RAB1B, RAB35, RAB3D, RAB3GAP1, RAB4B, RAB5B, RAB5C, RAB7A, RABGGTA, RABGGTB, RABL6, RAC1, RACK1, RAD23B, RALB, RALGAPA2, RANGAP1, RARS2, RASSF7, RAVER1, RB1CC1, RBM14, RBM25, RBM26, RBM33, RBM39, RBM5, RCAN1, RCN2, RDH10, RDH13, REPIN1, REPS1, RETREG2, REX1BD, REXO1, REXO4, RFNG, RHBDD2, RHOA, RHOBTB3, RHOT2, RIPOR1, RMND5A, RNF103, RNF123, RNF126, RNF181, RNF187, RNF216, RNF220, RNF26, RNF34, RNF40, RNF7, RPL12, RPL13A, RPL15, RPL27A, RPL30, RPL32, RPL37A, RPL8, RPN1, RPN2, RPRD1A, RPS12, RPS16, RPS17, RPS21, RPS6KB2, RPUSD4, RSAD1, RSL1D1, RTEL1, RTN3, RTN4, SAMHD1, SAMM50, SAR1B, SARAF, SART3, SAV1, SBNO2, SCAF1, SCAMP2, SCAMP3, SDAD1, SDF4, SEC13, SEC22C, SEC23B, SEC24C, SEC24D, SEC31A, SEC61A1, SECISBP2, SEL1L, SELENOF, SELENON, SELENOP, SEPHS1, SEPTIN2, SEPTIN8, SERINC1, SERINC3, SERP1, SERPING1, SERTAD3, SETD5, SETD7, SF1, SF3A3, SF3B1, SF3B3, SFPQ, SFRP2, SFT2D2, SGSM2, SH3BGRL3, SH3BP5L, SHANK3, SHARPIN, SIGIRR, SIPA1L3, SIX5, SKIC8, SLBP, SLC12A4, SLC25A22, SLC25A36, SLC25A46, SLC28A3, SLC30A1, SLC31A2, SLC35B1, SLC35B2, SLC38A10, SLC38A2, SLC39A1, SLC39A3, SLC39A9, SLC3A2, SLC40A1, SLC43A1, SLC48A1, SLC4A2, SLC4A4, SLC66A1, SLC7A1, SLK, SLX9, SMARCA2, SMARCA4, SMARCA5, SMCO4, SMG1, SMG7, SMIM29, SMIM7, SMPDL3A, SMU1, SMURF1, SNAP23, SNAPIN, SND1, SNF8, SNRNP200, SNRNP40, SNRNP70, SOCS7, SORBS1, SORBS3, SPAG9, SPATA2, SPCS3, SPECC1L, SPINT1, SPNS1, SPON2, SPRYD3, SPSB3, SPSB4, SPTAN1, SQOR, SREBF2, SRP14, SRPRA, SRRM2, SRRT, SRSF2, SRSF3, SRSF5, SRSF6, SRSF8, SSNA1, SSR3, SSRP1, SST, SSU72, ST13, ST14, STAG1, STARD3, STARD7, STAT2, STAT3, STAU1, STEAP4, STK16, STK25, STK35, STK40, STRN4, STT3A, STX16, STXBP2, STXBP5, SUN1, SUN2, SUPT20H, SURF2, SURF4, SUSD6, SWAP70, SYBU, SYNGR2, SYTL1, SZRD1, TAB1, TAB2, TACC1, TADA2B, TAF10, TAF11, TAF4, TARS1, TASOR, TBC1D10A, TBC1D10B, TBC1D15, TBL2, TBL3, TCF25, TCF3, TCHP, TCTA, TEF, TENT2, TENT5C, TEPSIN, TESC, TEX261, TEX264, TFG, TFRC, TGFBR2, THAP4, THRA, THRAP3, TIMM17A, TJAP1, TJP2, TKFC, TLE5, TLN1, TM2D3, TM7SF3, TM9SF1, TM9SF3, TMA16, TMBIM1, TMBIM6, TMC6, TMCO6, TMED10, TMED2, TMED4, TMED9, TMEM109, TMEM120B, TMEM123, TMEM125, TMEM131L, TMEM163, TMEM181, TMEM185B, TMEM204, TMEM214, TMEM230, TMEM259, TMEM41B, TMEM52, TMEM87B, TMEM94, TMEM9B, TMF1, TMUB1, TNFAIP1, TNFRSF12A, TNFRSF1A, TNFSF12, TNIP1, TNK2, TNRC18, TNRC6A, TNS2, TNS3, TOB1, TOB2, TOM1L2, TOMM20, TOMM22, TOMM5, TOP2B, TOR1A, TOR3A, TOX4, TP53I11, TPCN1, TPD52L2, TPM3, TPRA1, TPRG1L, TPT1, TRAF4, TRAF5, TRAF7, TRAPPC11, TRAPPC8, TRHDE, TRIM28, TRIM41, TRIOBP, TRIP10, TRIP4, TRMT2A, TRPC4AP, TRRAP, TSC1, TSC22D1, TSEN54, TSPAN14, TSPAN17, TSPAN3, TSSC4, TTC31, TTC7A, TUBA1B, TUBB6, TUBGCP6, TWF2, TXN2, TXNDC11, TXNIP, TXNL1, TYK2, U2AF2, UBAP2L, UBE2H, UBE2I, UBE2J1, UBE2R2, UBE2Z, UBE4B, UBL3, UBR4, UBR7, UBTF, UBXN4, UCKL1, ULK1, UNC119B, UNC13B, UPF1, UQCR11, URGCP, USB1, USF1, USF2, USP16, USP19, USP33, USP5, USP8, UTP18, VAMP8, VAPB, VASP, VAT1, VCP, VDAC3, VKORC1, VPS13D, VPS26A, VPS26B, VPS26C, VPS35L, WASHC4, WDFY1, WDR33, WDR48, WDR5, WDR75, WDR81, WDR82, WDR83OS, WIZ, WLS, WRNIP1, WTAP, WWC1, WWP2, WWTR1, XPO5, YIF1B, YIPF2, YIPF3, YIPF4, YIPF5, YLPM1, YWHAB, YWHAE, YY1, ZBED5, ZBTB4, ZC3H11A, ZC3H7B, ZER1, ZFAND1, ZFP36L2, ZFP91, ZFPM1, ZFR, ZHX2, ZKSCAN1, ZMIZ1, ZNF106, ZNF189, ZNF205, ZNF207, ZNF213, ZNF219, ZNF22, ZNF224, ZNF282, ZNF3, ZNF335, ZNF337, ZNF444, ZNF446, ZNF512B, ZNF579, ZNF581, ZNF598, ZNF638, ZNF639, ZNF652, ZNF664, ZNF687, ZNF7, ZNF768, ZNF865, ZNFX1, ZYG11B, ZYX, ZZEF1
Column: 41467_2020_20087_MOESM11_ESM.xlsx-Supplementary_Data_8B-MohammadiVg_PNCREAS
Caption: S-LDSC. We determined that the non-coding annotations retained the bulk of the overall signals (**8**)  Supplementary Dataset 8

Paper: PMC7721881 (part 74 of 81)
